Paper: PMC11471391
Gene lists read by software from the paper's tables and supplementary files (Rummagene). Names were converted to human gene symbols, whatever the organism studied; row order is not kept.

Column: CPR-57-e13657-s002.xlsx-Supplementary_Table_3-Unnamed_2
Genes (759): ABCC1, ABCC5, ABHD12, ABI3BP, ACADSB, ACO1, ACOT1, ACSF2, ACSL1, ACSL3, ACSL4, ACVR1B, ADAM23, ADAMTS13, ADAMTS5, ADGRF5, ADIPOQ, AEBP2, AGPAT3, AGPS, AHCY, AHNAK, AIFM2, AKR1C1, AKR1C2, AKR1C3, AKT1S1, ALB, ALDH3A2, ALOX12, ALOX12B, ALOX15, ALOX15B, ALOX5, ALOXE3, AMN, ANGPT4, ANGPTL7, ANO6, APLP2, APOE, AQP3, AQP5, AQP8, AR, ARF6, ARHGAP5, ARID5B, ARRDC3, ASAH2, ASNS, ATF2, ATF3, ATF4, ATG13, ATG16L1, ATG3, ATG4D, ATG5, ATG7, ATM, ATP5MC3, ATP5MG, ATP5MK, ATP5PO, ATP6V1G2, AURKA, B2M, BACH1, BAMBI, BAP1, BCAT2, BECN1, BEX1, BGLAP, BICC1, BID, BMAL1, BMP1, BNIP3, BRD2, BRD3, BRD4, BRD7, BRDT, BRPF1, BTBD7, BTG2, C4B, CA9, CALD1, CAMKK2, CAMP, CAPG, CARS1, CAST, CAV1, CAVIN3, CBR1, CBS, CCDC6, CCN2, CD302, CD44, CD63, CD82, CDC25A, CDCA3, CDH1, CDH11, CDKN1A, CDKN2A, CDO1, CEBPD, CEBPG, CEMIP2, CFH, CFL1, CGAS, CGREF1, CHAC1, CHAD, CHMP1A, CHMP4B, CHMP5, CHMP6, CHP1, CHRDL1, CIRBP, CISD1, CISD2, CISD3, CLK1, CLMP, CLTRN, COL11A1, COL3A1, COL6A5, COLEC12, COMP, COPS9, COPZ1, COPZ2, COX4I1, COX4I2, COX6A1, COX6B1, CP, CPE, CPEB1, CPZ, CREB1, CREB3, CREB5, CRYAB, CS, CSF1, CTHRC1, CTNNB1, CTSB, CTSL, CXCL12, CXCL14, CXCL2, CYB5R1, CYBB, CYGB, CYP1B1, CYP4F8, DAD1, DAZAP1, DCAF7, DCN, DDIT3, DDIT4, DDR2, DDX5, DDX6, DECR1, DHODH, DLD, DMAC1, DNAJB6, DPEP1, DPP4, DRD4, DRD5, DUOX1, DUOX2, DUSP1, DYNLL1, EBF3, ECH1, EEF1G, EGFR, EGLN2, EGR1, EGR3, EIF2AK4, EIF2S1, EIF3F, ELAVL1, ELOB, ELOC, ELOVL5, EMC2, ENO3, ENPP2, EPAS1, EPB41L2, ERH, ERRFI1, ESM1, ETV4, EZH2, FABP4, FADS1, FADS2, FANCD2, FAR1, FBLN5, FBN1, FBXW7, FGF21, FGFR2, FH, FKBP1A, FKBP7, FLT3, FN1, FNDC5, FOS, FOSB, FOXC1, FOXN3, FOXO4, FRMD6, FST, FSTL1, FTH1, FTL, FTMT, FURIN, FXN, FZD5, FZD7, G6PD, GABARAPL1, GABARAPL2, GABPB1, GADD45B, GALNT14, GAS6, GCH1, GCLC, GDF15, GJA1, GLRX5, GLS2, GOT1, GPAT4, GPC1, GPT2, GPX2, GPX4, GREM1, GRIA3, GSK3B, GSTM1, GSTZ1, GUCY1A1, HAMP, HAVCR1, HBA1, HCAR1, HDDC3, HELLS, HERPUD1, HIC1, HIF1A, HILPDA, HMGB1, HMOX1, HNF4A, HNRNPA0, HNRNPU, HP, HPGD, HRAS, HSD17B11, HSF1, HSPA1B, HSPA5, HSPB1, ID4, IDH1, IDH2, IDO1, IER3, IFITM5, IFNA1, IFNA10, IFNA13, IFNA14, IFNA16, IFNA17, IFNA2, IFNA21, IFNA4, IFNA5, IFNA6, IFNA7, IFNA8, IFNG, IFRD1, IGFBP4, IGFBP5, IGFBP7, IL1B, IL33, IL6, IL6ST, INTS2, IREB2, IRF1, IRF2BP2, ISCU, ISLR, ITGA1, ITGB1, JDP2, JPT1, JUN, JUND, KAZALD1, KCTD12, KDELR2, KDM3B, KDM4A, KDM5A, KDM5C, KDM6B, KEAP1, KIF13B, KIF20A, KLF2, KLHDC3, KLHL24, KMT2D, KMT2E, KRAS, LAMP2, LARS2, LCE2C, LCN2, LEPR, LGALS1, LGMN, LIFR, LIG3, LIMCH1, LNPEP, LONP1, LPCAT3, LPIN1, LPL, LPP, LRP1, LRRFIP1, LUM, LURAP1L, LYRM1, MACF1, MAF, MAFB, MAFG, MANF, MAP1LC3A, MAP3K11, MAP3K14, MAP3K5, MAP4K4, MAPK1, MAPK14, MAPK3, MAPK8, MAPK9, MAPKAP1, MARCHF5, MARCKS, MBNL1, MCL1, MCRIP1, MDM2, MDM4, MEF2C, MESD, METRNL, METTL14, MFN2, MGST1, MIA2, MIB1, MIB2, MICU1, MINDY2, MIOX, MLLT1, MLST8, MMD, MMP13, MPC1, MS4A15, MT-ATP6, MT-ATP8, MT-CO2, MT-CO3, MT-ND2, MT-ND3, MT-ND4, MT-ND4L, MT-ND5, MT1G, MT3, MTCH1, MTDH, MTF1, MTOR, MUC1, MYB, MYCN, MYH9, NAXE, NCAM1, NCF2, NCOA3, NCOA4, NDNF, NDRG1, NDUFA3, NEDD4, NEDD4L, NF2, NFE2L1, NFE2L2, NFIB, NFIX, NFKBIZ, NFS1, NGB, NME1, NNMT, NOP10, NOP53, NOS2, NOX1, NOX3, NOX4, NOX5, NPTN, NQO1, NR1D1, NR1D2, NR4A1, NR5A2, NRAS, NSD3, NT5DC2, NUCLEOLIN, NUDT4, NUPR1, OAZ1, OGN, OLFML2B, OSBPL9, OTUB1, OXSR1, P4HB, PALLD, PANX1, PANX2, PAPPA, PAQR3, PARK7, PARP1, PARP10, PARP11, PARP12, PARP14, PARP15, PARP16, PARP2, PARP3, PARP4, PARP6, PARP8, PARP9, PCK2, PDGFRA, PDGFRB, PDK4, PDSS2, PEBP1, PEDS1, PEX10, PEX12, PEX2, PEX3, PEX6, PFN1, PGD, PGRMC1, PHF21A, PHKG2, PIEZO1, PIK3CA, PIR, PISD, PLA2G6, PLIN2, PLIN4, PLPP3, PLXDC2, PLXNA2, PMEPA1, PML, POM121L12, POR, POSTN, PPARA, PPARD, PPARG, PPIC, PPP1R13L, PRDX1, PRDX6, PRKAA1, PRKAA2, PRKCA, PROK2, PROM2, PRR5, PRRC2C, PSAT1, PTEN, PTGS2, PTPN18, PTPN6, PTPRD, QSOX1, RACK1, RAI14, RAMP1, RARRES2, RB1, RBMS1, RCN3, RELA, REX1BD, RGS4, RICTOR, RIPK1, RND3, RNF113A, ROCK2, RPL10, RPL12, RPL13A, RPL14, RPL15, RPL18A, RPL23A, RPL29, RPL30, RPL31, RPL35, RPL4, RPL41, RPL8, RPS10, RPS12, RPS14, RPS15, RPS17, RPS19, RPS20, RPS21, RPS24, RPS6, RPSA, RPTOR, RRM2, RTRAF, RUNX1, RUNX2, S100A8, S100A9, SAT1, SBNO2, SCD, SCP2, SDF2L1, SEC61B, SEC61G, SELENOF, SELENOI, SELENOK, SELENOM, SELENOP, SELENOS, SELENOT, SELENOW, SEM1, SEMA5A, SENP1, SERF2, SERINC3, SERP1, SERPINF1, SERPINH1, SESN2, SETD1B, SIAH2, SIRT1, SIRT2, SIRT3, SIRT6, SLC11A2, SLC16A1, SLC1A4, SLC1A5, SLC25A28, SLC25A5, SLC2A1, SLC2A12, SLC2A14, SLC2A3, SLC2A6, SLC2A8, SLC38A1, SLC38A2, SLC39A14, SLC39A7, SLC3A2, SLC40A1, SLC6A6, SLC7A11, SLC7A5, SLIT2, SMAD7, SMG9, SMPD1, SMPD3, SNCA, SNRNP70, SNU13, SNX4, SNX5, SOCS1, SOCS3, SOX2, SP1, SPARC, SPCS1, SQSTM1, SRC, SREBF1, SREBF2, SRSF9, SRXN1, STAT3, STEAP3, STING1, STK11, STMN1, SUV39H1, TAFAZZIN, TBK1, TCEAL9, TCF4, TERT, TF, TFAM, TFAP2A, TFAP2C, TFR2, TFRC, TGFB1, TGFBR1, TGFBR3, TIMM9, TIMP1, TIMP3, TLR4, TMBIM4, TMEM119, TMSB10, TMSB4X, TMSB4Y, TNC, TNFAIP2, TNFAIP3, TNS3, TONSL, TOR2A, TP53, TP63, TPT1, TRIB2, TRIB3, TRIM21, TRIM26, TRIM46, TRIR, TSC1, TSC22D3, TTPA, TUBB, TUBE1, TWIST1, TXN, TXNIP, TXNRD1, TYRO3, UBA52, UBC, ULK1, ULK2, UQCRB, USP11, USP35, USP7, UTP11, VCAM1, VCP, VDAC2, VDR, VEGFA, VIM, VKORC1, VLDLR, WDR89, WIPI1, WIPI2, WWTR1, XBP1, YAP1, YTHDC2, YWHAE, YY1AP1, ZBTB20, ZEB1, ZEB2, ZFHX4, ZFP36, ZFP36L1, ZFP36L2, ZFP69B, ZNF419
